Paper: PMC7564193
Source: Rummagene, which extracts columns of genes from supplementary tables. Genes are given as human symbols even where the study used another organism, and not in the table's order.

Column: CNS-26-1178-s003.docx-0-Genes
Caption: variant rs12837393. TNFRSF8 variant rs1763642 was much less frequent in families with MS (Table **S3**)  Table S3  Click here for additional data file
Genes (21): TNFRSF10A TNFRSF19 TNFRSF10C TNFRSF10B TNFRSF14 LITAF EDA2R TNFRSF10D TNFAIP3 CD27 TNFAIP2 TIPE3 TNFRSF13C LTA TNFRSF8 TNFSF10 TNFAIP6 FAS EFNA1 TNFRSF13B TNFAIP8

Column: CNS-26-1178-s003.docx-1-Gene
Caption: variant rs12837393. TNFRSF8 variant rs1763642 was much less frequent in families with MS (Table **S3**)  Table S3  Click here for additional data file
Genes (36): FAS TNFSF14 TNFRSF17 TNFRSF10B TNFRSF25 EDAR TNFRSF13C TNFRSF10C TNFAIP2 FASLG TNFRSF8 TIPE3 TNFRSF11B LTA TNFAIP8 TNFRSF9 TNFRSF10A TNFRSF10D TNFRSF14 TNFRSF13B EDA2R LTB TNFRSF21 CD27 TNFSF11 TNFRSF18 LITAF TNFSF10 TNFAIP3 TNFRSF11A TNFSF15 EFNA1 TNFRSF19 TNFRSF4 TNFAIP6 RELT

Column: CNS-26-1178-s002.xlsx-Hoja1-Gene
Caption: These comparisons were adjusted with the Fisher test or Yates correction when necessary (Table **S2**)  Table S2  Click here for additional data file
Genes (46): TNFAIP6 TNFSF15 TNFSF9 TNFRSF10D RELT TNFRSF17 TNFAIP8 EDA2R TNFRSF9 LTA TIPE3 TNFSF14 LITAF FASLG TNFRSF8 TNFRSF12A TNFRSF4 TNFRSF11A TNFSF8 TNFRSF25 TNFAIP2 CD27 LTBR TNFRSF18 TNFSF12 TNFSF11 TNFSF10 TNFRSF10B TNFRSF13C LTB CD70 TNFRSF13B TNFRSF21 TNFSF13 TNFRSF6B TNFRSF14 TNFAIP3 TNFRSF10C TNFAIP1 TIPE1 TNFRSF11B TNFRSF10A EDAR TNFRSF19 FAS EFNA1

Column: CNS-26-1178-s001.docx-0-Gene
Caption: and the corresponding protein names, alternative names, and gene locations are listed in Table **S1**  Table S1  Click here for additional data file
Genes (49): RELT LITAF FAS TNFSF9 TNFRSF25 TNFRSF13C LTA TNFRSF19 TNFSF8 TNFRSF13B LTB TIPE2 TNFAIP6 TNFAIP3 CD27 TNFSF13 LTBR TNFSF13B TNFSF4 TNFRSF11B TNFSF12 EDA TNFAIP2 EDA2R TNFSF11 TNFRSF9 TNFRSF11A EDAR TNFRSF10B TNFSF18 TNFAIP1 TNFRSF10D TNFRSF18 TNFRSF10A TNFRSF17 FASLG TNFRSF4 TIPE1 CD70 TNFRSF12A TNFSF10 TNFSF14 TNFAIP8 TNFRSF14 TNFSF15 TIPE3 TNFRSF10C TNFRSF21 TNFRSF8

Column: CNS-26-1178-s001.docx-0-Protein
Caption: and the corresponding protein names, alternative names, and gene locations are listed in Table **S1**  Table S1  Click here for additional data file
Genes (33): TNFSF11 TNFRSF10D TNFAIP6 TNFRSF10B CD70 TNFRSF13C TNFRSF10A TNFRSF25 TNFRSF17 CD27 TNFSF12 EDAR TNFRSF10C TNFSF10 TNFRSF21 TNFRSF14 TNFSF13B TNFSF14 TNFRSF9 RELT TNFRSF11A TNFRSF13B EDA TNFSF15 EDA2R TNFRSF8 TNFRSF11B TNFSF8 TNFSF18 TNFRSF4 FAS FASLG TNFSF9
